Paper: PMC12642194 (part 2 of 3)
Gene lists read by software from the paper's tables and supplementary files (Rummagene). Names were converted to human gene symbols, whatever the organism studied; row order is not kept.

Column: 12967_2025_7380_MOESM3_ESM.csv--Supplymentary_Table_3
Genes (2205): PTPMT1, PGM2L1, CTSD, RNF149, DYNC2I1, CA2, NDUFB5, PTTG1, TXK, TGM2, PSMA3, PHF14, PIK3R3, UTS2, CD99, CAMTA1, RAB2A, PRAC1, SPTBN1, DMAC1, CHRAC1, C19orf53, ID2, AZGP1, SRD5A1, HLA-DMB, FRMD1, CLDN4, TRIM31, TJP3, ANKRD17, SIT1, JPT1, PRELID2, MCUB, HECTD1, OAZ2, COMMD8, QPCT, TOMM22, PARK7, IFITM1, CYB5R3, ZNHIT1, HSBP1, TMEM258, TFCP2L1, RPLP1, GSTP1, LMAN2, NDUFB2, CALU, MGAT4A, RAC2, PRSS21, HLA-DRB1, PLEKHF2, SLC3A2, RPS11, VOPP1, ATP6V1E1, PFDN2, PPP1R35, PCK1, AREG, ARPC1B, DPY30, ATP5MG, PGAM1, RBIS, FAM3D, RPS27, CLIC3, CDHR5, COX7A2, PPP1R12A, CDC42, CFDP1, MT-CO2, CD81, ITM2C, NHP2, NDUFA6, NBEAL1, METTL26, PTGER4, PCBD1, TP53INP2, ADIRF, KDELR2, PLEC, YWHAB, LSM4, APOBEC3G, KIF13B, SSR2, H4C16, MT-ATP6, FKBP5, SMARCA2, PAIP1, CD37, H2AC11, EEF1E1, TPI1, CORO1A, CCDC12, S100P, PSMD4, EPN1, DNM2, MGLL, CBLB, FOXP1, TMEM131, RIPOR2, SH2D6, IFITM2, SEMA4D, NOB1, KRTCAP2, FBXO34, SPTSSA, ZG16B, DDAH2, TMEM208, CTLA4, PYHIN1, HSPA1A, TMA7, PTPN18, FAM13A, AFDN, RPL39, HMGCS2, EPB41, PHLDA2, EIF2S2, POMP, PBX4, ATF7IP2, CETN2, SMC4, SLC12A2, ATP5MC1, SULT1A1, PDIA3, CBFB, COMTD1, SHB, FAM135A, NUTF2, RPS16, H3C1, MDFIC, CTSB, CELF2, MED29, ORMDL1, IGBP1, CHMP4A, NDUFB3, ID1, PDIA6, ARID5B, CMSS1, PTPN7, MAP2K3, CA4, HNRNPA1, CST7, OSTC, MESD, NQO1, UBB, ATOX1, RBMX2, SIGMAR1, NUP98, ATP8B1, DCXR, ARF6, EIF5AL1, IL32, HCLS1, RPN2, SELENOT, ZCRB1, PSMB1, SBDS, RPL31, MRPL36, CHDH, GUK1, COX6B1, TMEM63A, SERPINH1, SELENOP, CIB1, SLC44A4, SERF2, YWHAH, PSENEN, PPT1, SSU72, BEX2, GUCA2A, MIA, ARID5A, TMEM147, ECI2, CKS2, CXCR3, RHOH, LAMTOR5, ICOS, PPIA, BCAP31, RPS18, PKM, ERAP2, TMC5, PCMT1, SATB2, DCAF13, PERP, ATP5MF, BRD2, LIME1, SLC26A3, ESD, CCT8, RASGEF1B, ANXA2, SNX3, HNRNPA0, CCDC167, CCDC107, ACTN1, ERN1, STAU1, ERP29, HOOK2, MT1H, MS4A12, ZNF706, CRLS1, RGCC, ZDHHC3, RPS29, HSD17B2, DUSP10, ATP5PD, PNPLA8, PARM1, TFF3, MYO1B, VAMP5, PTP4A3, SC5D, ATP5MJ, MUC13, AMD1, SRGN, GNLY, DYNLL1, PDXDC1, MORF4L2, TMSB10, AXIN2, ZFAND2A, IDS, GTF2B, ABHD3, NELFCD, KRT10, PRDX5, MAT2A, SMIM29, BCL3, ESF1, NPC2, UFD1, LSR, HNRNPC, DHRS11, CXCL8, ARLN, REP15, EPC1, EIF2S3, RPS12, TMED2, SS18L2, ATP2B1, TNIP1, GMDS, RSRP1, EEF1D, DKC1, C1GALT1C1, RACK1, SLC39A4, ITM2A, IER5, CHMP4B, KLK6, CTSA, PNPLA2, ARPC3, CARD16, FRYL, GYPC, RAC1, C11orf58, IFT20, ATP6V0E1, LDHB, RETREG1, PSMA7, SF3B5, LAIR2, TPRKB, EIF5B, CYP2W1, TRIM28, SERINC1, ATP5F1A, DOCK5, ARPP19, GALM, MANF, NEO1, PRDX4, LAMP1, ATP5MC2, EIF3G, GGT6, NFKB1, TACSTD2, RANBP2, MT-ND4L, PRAP1, NDUFAB1, GABRE, TMEM87A, MSRB2, ERN2, NOP56, DAD1, SELENOF, SRSF3, PTMS, CDKN1B, FLNA, CYB5B, MRPL32, PLAGL1, TMEM59, RNPC3, PPP2R5C, CCSER1, USP38, CAVIN3, RNF181, RPS5, EIF6, ETV3, FARP2, BRK1, H2AJ, CTSW, SMOX, AGR3, FERMT1, PDE8A, CNIH4, COX20, CCT4, ALG5, CCND3, GTF2H5, UCP2, TMF1, SNORC, PIN4, MRPS33, NPM3, TNFAIP3, H1-0, TPR, CDC26, PLPP1, BATF, MT1X, MRPL52, DOP1B, CLCA4, EML4, TZMP1, PLP2, PGCKA1, TMED9, H2BC11, LAMTOR1, IQGAP2, GPBP1, ATP5PO, SRSF2, RPL35A, PAIP2, RETREG2, ABHD14B, RSF1, DNAJA1, LAG3, RASSF6, MRPS14, BTF3, NSA2, NFATC2IP, HSP90AA1, CD68, BTG2, TNFSF10, NPIPB5, TIPARP, COPS6, AP2S1, EIF3F, RPL7, ODC1, MED10, HEBP2, BLOC1S2, CNIH1, KLF3, ARL16, COTL1, SYF2, SUDS3, CEL, DGKA, SLC38A2, SLC40A1, MGST2, ZNF831, TMEM165, RASEF, VIPR1, TAMALIN, XCL1, HINT1, HSPB1, EIF3M, RPL7A, GIMAP7, PDE4C, JTB, DENND2D, TRIB3, PMEPA1, FAM177A1, RASA2, APOC1, EPS8L3, STX16, RABL6, THBS1, PRF1, NOX1, CD2AP, H1-10, LAPTM5, CD96, CHORDC1, OSTF1, GLG1, RPL18A, AQP1, GLO1, SKP1, SSBP4, VAMP8, CENPC, PITHD1, OGFR, CLUH, SIRAL2, PGK1, PDAP1, AFG3L2, MT-ND6, AHSA1, NDUFB6, ALDOA, MT-CO3, PFDN6, SIAH2, CCN2, SELENOS, SLC25A3, RPS21, ELOC, RHOC, LAMTOR4, BCAS1, B3GNT7, CDKN2A, NFATC1, XRN2, DPEP1, PAFAH1B3, INPP4B, PHB2, PHF3, RARRES2, HNMT, HMG20B, TMEM176B, HEXB, RPS3A, AKAP19, ARPC4, IFNG, PSMB7, ATP5F1B, SPCS3, PET100, TSPAN6, SNRPG, CEACAM7, CCNL2, SMG1, DNAJC7, BICDL2, AFF1, KDM5B, COX8A, MYL12B, GABPB1, HP1BP3, MSLN, ZNF10, LEF1, ANKRD28, ARPC2, POLR1F, SPDEF, UQCRB, RNF125, UBE2S, CD69, GCH1, SMIM19, SCML4, RTN3, SPINK1, TUBA4A, DOCK10, PCNP, AIF1, NACA, GOT1, CHLSN, PDE4B, STOML2, MTDH, NCOR2, JMJD6, MYO1A, PIN1, UGP2, SERTAD3, MUC4, CYB5A, QPRT, RPS9, TPPP3, TGIF1, H2AC25, SAT1, RAB11A, GGA1, ELAPOR1, TSR3, POLR2C, EXOSC8, HTATIP2, SLC9A1, LGALS1, DAZAP2, CLK1, ATP5MC3, NR4A2, HGS, SLC26A2, CFLAR, GLIPR2, SHROOM3, RPLP0, CC2D1A, UBC, PCSK7, POLR2F, TOB2, KRT19, RPL5, PPP3CA, RNASE1, TUBA1B, ZRANB2, VIM, CISD2, SLF1, CLU, CMTM8, CREM, PCBP2, METTL5, RBM39, EIF4G3, PROCR, VILL, CES3, MT-CO1, EIF4A1, SNRPN, SDC1, MTSS1, FAM89B, RAN, UBL5, SCNN1A, DGUOK, PSME1, GADD45B, ITGA4, SOCS1, POLE3, TLE4, GAK, MBP, SCD, GZMK, IDH2, RPS3, MT2A, FGFR4, NSD3, SF3B6, GADD45G, STING1, PRDM1, TMX1, BIRC2, IL13RA1, ZFAND1, CLDN7, TMEM167A, KRT20, TST, RPL10, VAMP2, CCL4L2, STMN1, AOC1, GNPTAB, TAF7, HCK, CD79B, SCAND1, CD28, CLMN, MAML2, RASGRP2, ATXN1, FOS, SDCBP, SNRPB, MYC, PRRC2B, UXT, HOXB8, BCL2L1, ECH1, ZAP70, TUBB, C1QA, MT-ATP8, RPN1, CXCL16, RTF1, TNFRSF10D, TRPM4, HLA-DQA1, ERP44, RPL29, CCND1, CDC42EP3, PLCD3, TSHZ2, RPS19BP1, MBNL1, ATP5ME, OAZ1, ITGB2, ELOVL5, CTSS, PEBP1, AFF4, ACOT11, TMEM243, MUC5B, KLF2, AP3M2, SKA2, EBP, GSTM4, RASL11A, RNF19A, PASK, PTPRC, USP22, TUBA1A, MCTS1, ATP5F1D, STIP1, STX7, TSPYL1, RPL15, POLM, H2AZ2, ATP2A3, RPS7, SARAF, NR4A1, FIS1, PAXX, SAMSN1, SF3A1, MAD2L2, BRIX1, RAB11B, NKD1, PLCG2, RBM3, SOD2, SMIM7, SLC38A5, PLIN2, ARL4A, FAU, UBE2I, RPL10A, TCEA3, SHISA5, JUN, GZMA, CD2, CAPZA2, ECHDC2, TRIM54, ERG28, CCDC68, CSNK2B, DUSP23, LDLR, H2BC3, PCNA, DDX46, PLEKHM1, MYH9, MT-CYB, NEDD4L, CDC42EP5, TOMM7, MAGED2, CLIC1, SAR1A, NR3C1, ZNF24, COX19, DOK2, CD55, DHDDS, CXCR4, RPL34, SH3BGRL3, ATG16L2, PKP2, MYDGF, PDRG1, FAM107B, ITPA, DDX18, ARRDC3, LENG8, ARHGAP6, PFDN5, GLA, TBCB, TIGIT, GMFG, EIF3E, MYO5C, MANBAL, RPL14, BRI3, NIPBL, GNL3, SRPRA, ZNF90, ATM, EBAG9, YPEL5, ARHGEF1, EGLN3, RSL24D1, NOSIP, ATP1B3, PNP, SEC11A, PAPSS2, DCTN3, ALKBH7, BMP4, IKZF1, NDUFB1, TNFRSF25, CALM2, RELB, VBP1, JUNB, NECAP2, REXO2, ST13, RNF139, GPX1, RPL30, VSIG10, LAGE3, IMP4, UFM1, DYNLL2, C1QBP, BAD, SUMO1, NPM1, SAP18, BAX, RPL12, LSM2, GPRIN3, PCBP1, LSP1, SYPL1, CRTAM, LY6E, SAMD3, FTL, CD47, TESPA1, ACP1, TMX4, YWHAZ, NEDD8, NAP1L1, CHURC1, PLSCR1, NDUFA3, HMGB1, EVL, HLA-B, SRP14, CES2, HLA-DPA1, PSMG3, HDHD3, RNASEH2C, CSTB, SRP9, CKLF, NAA38, DPM2, KALRN, NKG7, CD177, EPSTI1, NAMPT, MRPL57, RBX1, ANXA4, PHGR1, HLA-DPB1, VAMP3, PSTPIP2, CEBPD, RPS13, PDZD11, ETFB, SLPI, JMJD1C, TP53I3, EEF1G, RNASET2, KDM6B, EIF4G1, PDE3B, SUPT4H1, EEF1B2, RPS23, CACYBP, SEPHS2, N4BP2L1, ATG12, NUCLEOLIN, SPTLC2, ANAPC13, FAM3C, GLUL, KHDC4, IRF1, SLC25A36, SNX9, PRNP, JAK3, ITGB1, NUP58, GLRX, UBE2V2, RBCK1, CLDN23, HSP90B1, PSMB2, NQO2, CENPW, TNIK, UPF2, MRPL51, KAT6B, CTSL, CDKN1A, PPIB, PRPF6, NAXE, ACTB, SACK1E, NFE2L2, THOC7, BCAM, TOB1, TRMT112, CXCL13, GLRX5, PHLDA3, OARD1, RPL26, ENY2, CUX1, CCDC59, DRAP1, GPR171, NME1, PPA1, FOSB, ATP6AP2, VKORC1, RPL27A, CPM, DSP, TCF7, CES1, TXNIP, ATRAID, TMIGD2, CYRIB, SH3BP1, MAOA, HILPDA, NDUFS6, RGS16, RIOK3, H4C3, SQOR, SRP19, RPA3, PSMB8, SH2D1A, MYO1D, RBBP6, RPL19, MRPL41, PGRMC1, H1-4, AKNA, RPS10, DNAJB6, MAPRE2, SNRPF, STK38, SIPA1L2, RAD21, APOBEC3H, MT1G, ANXA6, MAF1, EZR, BBC3, GPSM3, RAB1A, RHEB, MARVELD3, RBL2, NR1H2, RPL28, NUCB2, PITPNC1, BTG1, XCL2, DBI, TRIB1, LASP1, APRT, ACADS, CCT7, IL1R2, UPP1, CA12, RASD1, MAGOH, AP3D1, CBX3, ST6GALNAC1, BST2, RSRC2, ELOB, GPR160, SLIRP, MT-ND3, CDH1, ZNF331, MRPS17, SERP1, S100A14, CPNE1, CCL3L3, ANAPC16, RTKN, ASRGL1, PTOV1, SCP2, SULT2B1, OGA, SMAP2, PRKCH, RPL27, DPP7, TNFRSF12A, BPGM, MTMR11, PLA2G2A, NDUFA2, MT-ND1, ATP5IF1, SMARCB1, SRSF1, SYTL3, MON2, SMIM14, KRT23, NKTR, CYCS, SRSF5, CPT1A, NDUFB11, RGS10, CMTM6, RAB5IF, ASXL1, RNF128, P2RY8, MAST2, GTF2F1, CASP1, FABP6, PBDC1, ARPC5, PRKCQ, GDF15, DUSP4, HAVCR2, TCEAL4, SSB, EMP3, NEDD9, FABP5, RNF43, CLTB, AP3S1, SDCBP2, YWHAQ, FYB1, ADRM1, CNOT6L, PTK7, TAP1, SMDT1, MMP24OS, LSM7, MPLKIP, KRT18, ATP1A1, SMIM26, GLIPR1, ITLN1, URAD, HPRT1, PHF20, EBPL, FGD4, CNN2, TRAM1, ATP5MK, SDHAF2, PNISR, MYO1G, CYBC1, CENPX, PABPC4, PCLO, MZT2B, CDC37, CAMK2N1, IRAG2, NPSR1, POLE4, PSMB5, H2AZ1, MAGT1, DDT, B2M, ERO1A, NUDT2, PIP4K2A, C1orf56, CCL3, RUNX1, SELENOM, C9orf78, LIMS1, EIF3K, TMBIM4, DEPP1, SNRPD2, ADD3, CD58, TMCO1, SLC38A1, TNKS2, ICAM2, GPR15LG, SEM1, TMEM106C, CCNQ, RPL17, PRMT1, SH3GLB2, EVI2A, HLA-DQB1, RPS27A, NCOR1, COX7B, IER2, ITGA6, PRPF8, ATP5PF, RPS26, ARHGAP4, CD3E, NDUFA13, CAB39, IL27RA, KARS1, COX5A, RPS6, HMGN4, SLC44A2, MRPL23, EVI2B, EIF4B, GPA33, MZT1, ARL6IP5, EXOC7, PADI2, PPDPF, SINHCAF, SDC4, SUMO3, TIMP1, C19orf25, LSM8, TGFBR2, WDR83OS, TM4SF5, PTGR1, LYPLA1, LCP1, EI24, TAX1BP1, ISG15, VSIG2, SUPT5H, FUT6, RPL4, MPC2, LAMP2, IL2RG, SNRPE, ANO9, COX7C, MICOS10, UQCR11, H4C2, EFHD2, MIF, DDX17, SMIM24, PFKFB3, ST3GAL4, RTRAF, NUDT21, PABPC1, IL7R, INTS11, BBLN, CD53, RPL26L1, WDR74, CD3G, TPM1, CRIP1, SLC4A4, ID4, MRPL22, FABP1, ADH5, SPINK4, ERGIC3, ENTPD5, CHD2, MRPL17, COX6C, STXBP2, HK2, AIFM3, ATP6V1G1, ST3GAL1, SERINC3, SPCS2, VCP, ATP6V1F, FAAH2, CXADR, PSME2, LNPEP, SKAP2, CNST, BMX, HES1, APOL1, CLEC2B, HM13, SEC61G, EDN1, LTB, METTL27, C2, ELL2, GOLGA7, RTL8A, CHP2, PKN2, CDK12, PPP1CA, NASP, BLOC1S1, PELI1, APOE, TMEM123, TPT1, NOP53, PSMB6, CLTA, CFAP68, ZNHIT3, VMP1, PIGR, CKB, UQCC5, SPTAN1, SFT2D1, STK4, MAL, TRAPPC2L, CDCA7, ARHGAP45, GTF3A, ST6GALNAC6, RBM38, PSMA4, TSPAN3, CIAO2B, PHPT1, TENT5C, SELL, TGOLN2, NFE2L3, ANXA5, ANXA1, PGM1, SEC62, PDCD5, REX1BD, RPS25, COMMD3, CD48, ZG16, OVOL1, C12orf57, AP1S1, TRA2B, HSPA1B, NUDC, ARL6IP1, ADH1C, RAB10, BET1, TPM2, SF3A2, COXFA4, UCHL3, PRELID1, FTH1, SRSF7, SSR3, WASHC3, TPM3, STMP1, POLR2I, LGALS2, DTX2, RPL22L1, LGALS3, SSBP1, UBXN4, COPE, ACTN4, CNBP, HSPA9, CYTIP, KLF4, CNPY3, GABARAPL2, RPS2, BANF1, CCL4, POLR2J, EREG, SYTL2, EIF3J, CEMIP2, SGK1, CRTAP, COPS9, KMT2E, GABARAP, LUZP1, ABLIM1, C20orf204, NLRC5, CHD1, NDUFS2, UBE2L6, SEMA6A, LST1, COMT, CASZ1, OST4, PMF1, MT-ND5, FKBP1A, ZZEF1, FAAH, RPS4Y1, TMEM160, BIRC3, ANP32B, PIAS1, ATP5F1C, CCR7, DENND4A, PDCD4, GSE1, DNAJB9, RPS4X, FBLIM1, MMP7, CLNS1A, CFAP20, N4BP2L2, ZNF703, ANP32E, HIKESHI, TCP1, MUC12, CFAP298, SESN3, MORF4L1, RPL36, USP11, EIF4EBP1, ANAPC11, CCDC34, SUB1, OCIAD2, DSC2, SESN1, DNAJC15, MKKS, CCNI, CAPRIN1, SUMO2, CRYBG1, NXPE4, MLXIPL, MRPL13, GPR18, FKBP11, MAF, OPTN, ADISSP, AGR2, IFT25, PON2, RPL22, MYL9, ATP6V0C, IRF9, BUB3, TAOK3, PAPOLA, SSH2, TM9SF3, KLF5, HSD11B2, MYO7B, GCSH, NOTUM, SLC20A1, PMAIP1, BCL7C, KRT8, YME1L1, TMEM50A, NT5C3A, MAFB, TCEAL9, RPL36AL, NBDY, MT1F, PCSK5, UBE2D3, RAB27A, PIK3IP1, NEU1, RPL23A, UNC93B1, ACAP1, TAP2, ALOX5, PKIB, MAPK3, TRIM44, RPS15A, SET, ENTPD8, PTPRF, UBE2F, LSM1, GNG5, DOCK8, DEGS1, GPX2, RBM8A, SLC25A5, SSR4, PSMA1, PER1, RNPEPL1, MYO1C, MRPL14, CAPN2, JUND, AHNAK, ERCC5, CCZ1, CDKN2B, ANXA11, ARL6IP4, DALRD3, SMTN, SOX9, MAPRE1, CHCHD10, RPS14, PLAC8, PDE4A, RPS28, SPCS1, TSPO, PRDX6, TSC22D3, DNPH1, HSPD1, ARRDC2, NFKBIZ, TMEM14A, BUD31, DYNC1H1, SEC61B, DIAPH2, HLA-A, CFL1, RPL36A, SCNN1B, TNFSF8, CCT6A, RIDA, SERPINB6, CCDC85B, SUMF2, HCST, GPCPD1, S100A9, GGCT, HSPA6, INSIG1, HNRNPAB, GPRC5A, NDUFB9, ERV3-1, ITK, FBL, CAMLG, SLC2A3, ARL4C, CYBA, ARL14, LLPH, TATDN1, RPL23, APOBEC3C, ATG2A, NUPR1, IMPDH2, AQP8, ZFP36L1, SIRT6, CTSC, RILPL2, CD24, TUT4, LRRC26, RPL9, CCT3, UQCRQ, NECTIN2, TNFRSF18, AMN, VMA21, LYZ, CARD19, RAMAC, TSTD1, YDJC, PSMD7, SYS1, ACTG1, MT-ND4, HLA-DRB5, ADK, RBM7, SLC52A2, RNF145, CTSH, HLA-DRA, BHLHE40, RBKS, SORBS3, RESF1, DCP2, RPS8, SAMHD1, GADD45A, ID3, RABGAP1L, APBA2, PDZK1IP1, PRMT9, NR1D1, UNC13B, RNF114, OTOP2, PLEKHB1, GPR183, ENO1, ABHD5, OASL, RABAC1, PLXNA2, CCL5, NSMCE1, LBH, KLK10, RALGAPA1, PLEKHJ1, NMB, ATP6V0B, RC3H1, ALOX5AP, MRPL20, IER3IP1, SOCS3, VASP, NDFIP1, SLTM, RSL1D1, PPP1R14B, WFDC2, PAWR, FCMR, DNAJA4, TNFRSF4, TBCD, CAPG, RAB11FIP1, SPSB3, PLAAT4, COQ7, ZNF503, AQP3, SORL1, PLAUR, IL2RA, POLR1D, DYNC1LI2, PLTP, COMMD7, NFATC2, NAA20, REEP5, RBMS1, GNA15, ERH, LDLRAP1, NXT1, PFN1, CDK17, CNPY2, S100A6, LAT, DST, MRPL50, MYO15B, NME2, CCL20, SLFN5, DPM1, WDR24, PAK2, PRDX1, UBE2R2, C12orf75, UBD, CEACAM6, FLT3LG, ACADVL, HNRNPK, RPL37A, DTD1, RPL3, HLA-C, HIP1R, TMEM70, ATF4, ATP5F1E, LGALS4, CCNL1, SMARCA4, NDUFA7, EIF1, NIPSNAP2, STEAP1, ATP6V0D1, TIMM8B, ZFP36, RPS15, PHLDA1, CSKMT, RRAS, KIAA1217, COMMD6, APEX1, HEXIM1, PTGES3, KLRB1, HERPUD1, BACC1, BAG3, IQGAP1, TENT5A, CSNK1A1, EPHX2, ARHGEF38, VCL, PARL, GZMH, ARPC5L, S100A10, DNAJB1, RPLP2, DDIT3, LEPROTL1, TMEM126B, HIGD1A, ANKRD37, RGS1, HMGN2, LMTK3, MICALL2, TMEM171, CEBPB, EIF1AX, SELENBP1, GCC2, CXCL2, SPP1, SERINC5, CA1, ARPC1A, LAPTM4B, RWDD1, COX6A1, RBM33, KRT17, RPL13, HMGB2, ATP2C2, NXPE1, POLR2J3, CD3D, VPS51, SSNA1, GUCA2B, SDF2L1, METTL9, TTC17, SLC25A33, MYO1F, NDUFA9, PIGP, G3BP2, CMC2, ASS1, SIRT7, FGFR1OP2, EPB41L1, SRSF9, TMEM259, EPAS1, GCHFR, MINK1, RAB22A, CCL28, ARHGEF10L, TSPAN8, HLA-DMA, BID, HNRNPH2, SIVA1, JCHAIN, CHCHD2, EMD, NDUFC2, SNRPC, WASHC1, TYROBP, HSD17B10, AKAP13, TGFBI, MZT2A, FXYD5, IFNAR2, UBE2C, DERL1, MYL6, GBF1, TM4SF1, RBPJ, MAP7D1, MAGOHB, SLC9A2, FMNL1, VEGFA, TMEM230, RTF2, MYO1E, ALG13, RPS20, CLCA1, PIGZ, MCTP2, DYNLRB1, EIF5, PSMB9, TMSB4X, POP7, FCER1G, CYTH1, NR4A3, PPP1R10, THRAP3, HMGN1, JAK1, RAB5C, GPT, ITM2B, CD82, C6orf132, FABP2, SLC39A8, MRPS21, EGR1, TYMP, NENF, FLNB, CD44, GSTO1, TRIR, NUDT14, CTNNB1, COX5B, ETV4, PDE4D, POLR2K, PLEKHG6, HNRNPH1, ENOSF1, PPP1R18, HSP90AB1, LIMK2, CHMP5, ARMC10, EEF2, H3C10, ASCL2, IL6ST, CRACR2B, HOPX, LSM3, DEFB1, TBCA, PTPN12, IFITM3, STAT3, NARF, SECISBP2, HSPA2, S100A4, BTG3, GAPDH, CSRNP1, PLK2, LSM6, CD63, EIF3L, RORA, FNIP1, GPX4, TIMM17B, EIF1B, FYN, EPCAM, FYRD1, LYAR, YIF1A, NEURL1, HMGA1, PTPRCAP, EIF3H, PSMB3, PITX1, RBM47, ARHGDIB, AURKAIP1, TANK, RPL6, TKT, COX7A2L, MYADM, MAP1LC3B, FKBP4, NR3C2, MCRIP1, VDAC1, NDUFA1, GOLGB1, MCRIP2, ZBTB38, TNF, SQSTM1, KLF10, ZNF683, PSMA2, UGDH, UFC1, MT1E, TNFRSF9, SNRPD1, COXFA4L3, HSPA8, CUTA, DSTN, MUC2, HLA-DQA2, MRPL15, DEDD2, LUC7L2, ANKRD11, SNU13, NAA50, PPP1CB, IPCEF1, SPECC1, NUAK2, SNRNP70, IFI16, RPS24, MDH2, NOP10, LDHA, UTRN, GNAI3, MRPL18, AKIRIN2, MRPL33, APBB1IP, P2RY10, RHOT2, CMC1, SCML1, ELF3, RAMP1, GID8, ERBB3, PRPF40A, CORO1B, ARID3A, TIMP3, EIF4E, CAMK4, APMAP, AIMP1, CGN, LAPTM4A, H1-3, PSMC2, PRKCA, FEZ2, CXXC5, TCF25, PYCARD, MED4, HUWE1, PA2G4, SVIP, CCR6, UBE2B, APOBR, SH3YL1, TOP1, C1QB, NHERF1, GBP2, MXD1, ATF3, CD59, BUD23, ESRRA, IRF2BP2, RPL24, FOSL2, POLR2G, BEX3, CARHSP1, VPS37B, PLK3, ACOX1, DLL4, RAB1B, MDK, NGRN, COX14, PLAAT3, CD5, TALDO1, ARL2, SELENOK, PTP4A2, REPIN1, SOD1, LYST, UBA52, FLOT1, PRELID3B, RHOB, VSIR, CD7, RNPS1, MT1M, DEK, IFI6, TXN, TUG1, WEE1, SMIM30, RPL41, LAMA3, HSPE1, HRCT1, RPL38, EIF4A2, PFDN4, SATB1, BOP1, COPZ1, GRINA, UGT2B17, PHYKPL, PTMA, RLF, TAGAP, MLX, RAB13, IL1B, RETSAT, PIK3R1, CHST12, RPL11, S100A11, RPL8, PBXIP1, SFTA2, GGH, USP36, SPIB, LCN2, TRPM5, MRPS16, COX17, LCP2, NICOL1, SELENOH, SPOCK2, BEST4, RGS2, RTL8C, DR1, ACP5, MRPS6, IFI27L2, CANX, LACTB2, STAT4, MAL2, SULT1B1, NONO, LCK, RPL32, MTLN, CALM3, UBE2L3, MTUS1, RPSA, TIMM9, SMS, SDCCAG8, EFNA3, ARL6IP6, ALKBH5, PTK2, SF1, COPRS, RPL21, TCF7L2, GZMB, HSPH1, LAMTOR2, PDE9A, ANKRD12, EHD4, POLR2A, TDP2, RANBP1, ATP5PB, ABR, UBE2D1, NDUFA11, IFRD1, LGALS9, FAR1, NDUFB8, CD52, NINJ1, FCGBP, WAS, S100A2, TMEM205, FAM53C, ZFP36L2, PNRC1, DUSP2, ENC1, PDIA4, RPS17, ROMO1, KXD1, TINAGL1, CSRNP2, PCLAF, SELENOW, CCNT1, RHOF, CST3, RPL37, ITPR2, RPS27L, DGAT1, SNRPB2, MYLIP, RPS19, PSTPIP1, NAA10, FUT2, TOMM20, PRXL2A, GBA2, LSM5, PI4KA, TSPAN1, CCND2, TNNC2, ANPEP, MUC3A, LYPD8, RPL35, PPP1R16B, CD74, DNAJC19, CA7, CISD3, MT-ND2, DDX21, DYNLT3, HEPACAM2, LIMD2, NDFIP2, GSPT1, PSMD9, INTS6, NDUFAF8, CDKN3, PLA2G10, ABRACL, CAPS, UBE2N, G3BP1, PSMA6, CKS1B, EEF1A1, RPL18, CXCR6, NCOA7, CD164, CDHR1, SERPINA1, SMCHD1, ZNG1E, RPL13A, PHF5A, STAP2, YAF2, CDHR2
